Gene lists read by software from the paper's tables and supplementary files (Rummagene). Names were converted to human gene symbols, whatever the organism studied; row order is not kept.

Genes (338): MICAL2 SERTAD1 RASD1 RASGRF1 CCL2 RRAS2 NRIP1 MARF1 PNRC1 TPPP3 AREG TUBA1C FLRT3 DUOXA1 EPAS1 MID1IP1 NR2F2 SFTPA1 SGMS2 NECTIN4 PPP1R10 SCGB1A1 TGIF1 DOT1L NFKB2 GMDS BAZ1A ADIRF JPT1 SFTPD KDELR3 NFKBIZ BCAT1 LMNA SERINC2 SLC39A8 ABHD5 CLDN18 PHLDA3 NICOL1 HHIP DBP FHDC1 UBL4A RIN2 ATOSA CALD1 CD36 FGGY CD83 AMOTL1 MIDN ALOX15B SYTL1 NCOA7 EMP3 CXCL2 ELAPOR2 JDP2 SOD2 PYCR1 PIAS3 DUSP16 FABP4 FOSB P3H2 ANKRD28 HMOX1 IRF2BPL STK17A PGCKA1 FABP5 ADRB2 WSB1 BMP2 SNX25 ITPKC SFTPA2 HMGCS1 TFPI GAREM1 TFF3 SELENOP SPRY4 DDIT4 YBX3 CLIC6 LAMP3 BTG3 LDAF1 PDLIM1 SCNN1B LRP2 PLIN2 LDLR RAB27A PLA2G1B ATOH8 FGF7 SDC2 PEBP4 ETV5 CXCL8 APOC1 BST2 COL8A1 CD44 CEACAM6 TNFRSF1A B4GALT5 FRMD4B CAMK2G CCNL1 PAFAH1B3 CDC42EP3 CAVIN1 EPHA2 SFTPC LGI3 NFIL3 TMEM63A EMP1 PGC TOP1 ANKRD65 ABHD17C MSRB1 SPTSSA TRIB1 MDK CXCL1 DMBT1 LRRK2 RND1 TRMT10C CACNA2D2 ITGA6 KIDINS220 DDX21 RGS16 LRMDA HACD1 CHI3L2 NOP16 ALPL RGCC CBR1 MT1E SYNE1 STARD3NL DBI TTN ARAP2 AFF3 CPB2 MAP2K3 NECAB1 NRP1 PLAGL1 CEMIP2 NNMT IDI1 STEAP4 SFPQ TEAD1 EBP IL20RA CHCHD7 NAMPT SOCS1 CCDC141 ACSL4 NRGN SPRY1 MFSD2A DHCR24 CD24 COLEC12 SOX4 LPL CES1 GADD45B KLF5 MSMO1 NPR1 PLK3 TNFRSF12A SDR16C5 TRIM2 TMEM176A KDM6B RGS1 COL1A1 LNX2 POLR3K CXCL3 NTHL1 CAT CSF3R PPP1R14B PTP4A3 PARD6B ADGRE5 VWA2 HSPH1 TCF7L1 RELB HMGB3 STX11 ODC1 SGK1 HBEGF SMAGP ABCA3 TIMP1 FOSL2 PLA2G4F ITPR1 CIT MT2A TNIK DUOX1 AK1 ACAD8 OCIAD2 HIBADH LRIG3 BMP1 TIFA HNF1B RRAD TACC1 TSC22D1 MAFF SERPINB1 HTATIP2 PRR15L TMEM243 DYRK3 SOCS3 DEPTOR COMTD1 C11orf96 C2 HIVEP2 ANXA1 ITM2C TMEM176B AMD1 PID1 LY6E CEBPD CD38 C1orf53 IER5 TP53BP2 DCUN1D3 SDC4 AQP1 TUBB4B PTPRG DSP EDNRB HPGD TSPAN6 MMP15 TIPARP CD82 ISG15 AKR1C3 MT1X LRRC36 MESP1 ICAM4 ARL4C FASN RCC2 SOCS2 ID2 EGR1 CDC42EP1 CTSD MTHFS RUSC1 EIF4EBP1 FAM20A SGPP2 LGALSL AKR1B1 CRTAC1 ACADL NFKBIA ICAM1 GGTLC1 GDF15 MED24 CRIP2 PHACTR1 SLPI MYC GOLM1 PIP5K1B ANK3 CTNNAL1 C9orf152 RFX2 CCL20 GSN TSPAN1 F3 ETS2 WWC3 BCL3 SAT1 SERPINA1 JUND CXXC5 ID1 EIF1B GKN2 ZC3H12A TNFSF15 TM4SF1 SLC67A1 WIF1 CA2 CTSE SLC6A14 MYH10 GJA1 PCDH9 DUSP6 CSRNP1 IGFBP6 ETV1 TBC1D4 ARMC9 ACAT2
Column: can-23-0128_supplementary_table_s5_suppst5.xlsx-Sheet1-Unnamed_0
Caption: DEGs between subsolid and nLung AT2 cells  Click here for additional data file

Genes (1888): U2SURP COX17 FKBP5 KAT6A TOMM20 ARL6IP5 TTC14 PLAC8 TPT1 CWF19L2 HLA-DRB1 HNRNPK TARS3 RNF126 PTMA JARID2 RORA IL2RG RPL7L1 LCP2 HMGN2 RAD21 UBA52 CD3G UBALD2 COX7C ATP6V0E1 PRKACB DBNL STN1 HIF1A FMNL1 NDUFB11 GPR65 DEK GRK2 NUB1 SAMSN1 TMCO1 TAPBP PARP8 SCML4 SKAP2 STAT3 CSNK1A1 TINF2 CD83 PRMT9 ADD1 ZNF706 PRDX5 MZT2A COX14 POLR3GL NDUFB8 SNRPB NIPBL BST2 SUN2 BIRC2 SH3GLB1 MED28 TRAPPC1 CRYBG1 TPM4 PLAAT4 KLRG1 MT-CO2 GDI2 PDCD10 AAK1 PLCG2 SNRPG SRSF3 ATXN7 APMAP COPS6 PRDM1 TPR FNBP4 NUFIP2 YPEL3 RPS8 SRP72 GIMAP4 GRB2 PSME1 SARAF RPL37A LASP1 RBM33 TAF7 C9orf78 LSM5 IQGAP1 MAP2K2 BRI3 SNTB2 TAP1 EIF4E2 EIF2A RBM38 SPAG7 EPS15 GSTO1 SRGN RBM25 MT-ND4 RPS21 UBC SRSF2 OFD1 CYTIP RPS14 SMAP1 SKAP1 FDX1 MIS18BP1 LSM3 EMC10 ARID1A ABRACL EIF1 MRPL41 ARAP2 RBBP6 ISCA1 PDCD2 RASSF5 XCL1 IGBP1 SELENOW CXCR4 SEC61B HAX1 SETX RPS12 PRPF40A RPL6 NR4A2 CTSW H2AZ2 ANP32E EIF2S3 FIBP MIDN S100A10 PSMB2 SIGIRR SIVA1 ATP5MF RWDD1 HNRNPDL RBCK1 CD53 CSDE1 VPS4B RPS7 BHLHE40 DYNLL1 ADH5 TAF15 COMMD7 BLOC1S1 SEPTIN9 ADSS2 PCNX1 CDKN1B CD47 HSPB1 RPL36 COTL1 GZMM TGOLN2 BRD4 PRDX2 HEBP2 TUBB4B MSN NDUFB7 MT-ND2 CYRIB ARHGEF1 ATP5PB MT2A PLEKHA2 KLRD1 GSTK1 AP2S1 HCST TMED10 ELOVL5 MRPL20 APOBEC3G VIM CTSC GGNBP2 HSH2D GOLGB1 KLRC1 ACP1 PARP1 AIMP1 ISCU RNH1 VPS37B MRPL18 APBB1IP TOP1 RPL22L1 LIMS1 RPL31 TMEM230 WDR74 IFITM1 FAM177A1 RPL5 SEPTIN2 STK17B NDUFAF8 ATP5MK GADD45A AKAP13 HNRNPC PPP2CA PRKCSH DDX21 RNPEPL1 NDUFC2 FOSL2 TMC6 PRPF6 RPL29 DDX6 CALR TMBIM6 MT-ND6 PGK1 VAV3 PPM1B UFC1 SLFN5 UXT HLA-DPA1 SAMHD1 CELF1 GTF3A POLR2J RHOC RSRP1 NSMCE3 TCIRG1 BTG2 FKBP1A ALG13 LMAN2 FAM204A HNRNPR ADAM10 ARID4A PRF1 PPIA RPS27A NDUFA10 PEBP1 CNOT6L RPLP1 MALT1 SELL DDX3X CCDC59 POMP INTS6 TMBIM4 EIF3G RPS5 YTHDF2 DNAJC8 IVNS1ABP DOCK10 SRP14 BUB3 PFN1 DCXR HNRNPA2B1 UQCRQ COPA PTGES3 LCK RPS29 RAB7A RBM23 CCNDBP1 PABPC4 ANKRD11 NDUFB10 AURKAIP1 CKLF TNFRSF4 LAMTOR1 NKTR HNRNPU HNRNPA1 ARID4B PPP3CA LPIN1 GLIPR1 RSBN1L CCT4 DIP2A ERICH1 RPL24 EWSR1 CLPP NHLRC3 CENPC SERPINB1 MAP1LC3B PLAAT3 RSF1 PRRC2C HSPA1B MT-ND5 CTDSP1 NDUFB1 UCP2 GRK6 SMCHD1 FOXP1 YBX1 PRMT1 ANKRD28 COPZ1 LBH RNF166 METTL26 FXYD5 EVI2A DDX5 PPIG EIF3D CD63 CLDND1 BBLN IFRD1 EPB41 MAPK1IP1L SACM1L CCSER2 ATP5MG UQCR11 PSMC5 AHI1 PNRC1 IL7R TRAPPC6A GIMAP1 TPST2 RNASEH2C NDUFA5 NDUFB4 YPEL5 PSMA5 POLR2K PRP4K ZFP36L1 EIF5 ATP5PF WNK1 KLF6 ANAPC16 MRFAP1 FAM53C CRIPT RPS18 RPL37 AREG MCL1 GTF2B NAP1L4 ITM2B RAB27A STOM PPP2R5C RBM17 MECP2 SEPTIN7 MRPL57 PIK3IP1 UBE2M EIF3F IRF1 MYLIP LAMTOR4 PHIP ZNF638 ORMDL1 SFTPA1 COX7A2L TMF1 ZAP70 ATF4 SFTPB RPS27 MAT2A ECH1 NFATC2IP ZNF644 DNAJC7 PCM1 NOP53 CLIC3 NDUFB9 SMC5 PDIA3 AOAH ATP5F1B SNRPF GSTP1 CD55 MTDH MPHOSPH8 PIM3 RPS2 ANTKMT CHMP5 MBD2 APOC1 IFITM3 SSBP4 OSTC AKNA PDE7A JUN BIN1 SSH2 HIGD2A CSK SRRM1 KRT10 GZMH FGFR1OP2 SH2D1B CARD16 PTPN7 MRPL52 APOE PITPNC1 NASP NCK2 OSTF1 COX7A2 UBE2N SDHC PGAM1 TRAPPC2B PNRC2 EEF2 FBXW5 RACK1 SYTL3 UBB CAST LYST SCAF11 RO60 PPHLN1 SSR2 SERINC1 MZT2B KTN1 PPP1CB SELENOT MED13L TAF10 MEAF6 ARLN ACTN4 SNU13 ATP6V1G1 LEPROTL1 TNFAIP8 HLA-B RSL24D1 EIF5B SAR1A ATP5F1A SLC25A6 TMEM59 MAT2B PSMB8 NDUFA3 TTC3 ALOX5AP CACYBP SYTL1 SRRM2 GLIPR2 SLC2A3 SLA FNTA SYNE1 CHLSN AKAP17A POLR2G UBE2D2 CSNK1D ARGLU1 VPS28 RUNX2 EIF4B SEC62 MAF1 HERC1 DIAPH1 PJA2 STAT4 ADD3 MT-ATP6 FOXN3 RNF7 GCC2 MYL12B EHD1 SIPA1 EMB MATK UQCR10 PIP4K2A NEU1 SPOCK2 HNRNPL CEBPB PSMG2 RAP1B ITGB1 METRNL SYNRG HMGB1 APRT CIAO2B BOD1L1 GPSM3 ZNHIT3 SERTAD1 NR3C1 PFDN5 CASK TRAF3IP3 CMPK1 TC2N SORL1 IER5 MYO1G YAF2 MAPK1 GNAI2 CCT3 STMP1 SH3BGRL3 HMOX2 TPM3 SFTPC TRIM22 MGST3 GPRIN3 CD3E STK4 ACTB CNBP BRD2 TMEM50A MYBL1 CLEC2D SCP2 BIRC3 IDI1 BRK1 LPP PIM2 ACADVL YIPF4 HLA-DPB1 SNW1 MAML2 CD52 POLR2L SLC38A2 ILF3 TOX4 RPL32 RFC1 GFOD1 TYROBP BCAS2 GATA3 C1QBP CCDC186 SLC20A1 SMDT1 HSPA5 C12orf57 ITGAL HOPX SLC25A36 PLP2 RHOG ZBTB16 CUL3 TNFRSF18 CCNH CMTM6 HP1BP3 RPL10A ARF6 CARD8 EIF5A RHOB PDIA6 IRF8 RALBP1 HNRNPH1 XCL2 STK10 BTN3A2 FXR1 RAB14 DOCK8 UBE2I HNRNPD RPS27L TOMM7 ZNF148 ARHGAP30 COX7B RASSF1 RPS6 PTK2B CCAR1 SAMD9 VAMP8 CCDC12 CLTA LPIN2 RPL22 SNRPD2 RPS11 NEDD9 B2M BPTF CTSS ARL4A CDC26 PCMT1 PKM NDUFA11 UBE2L6 ZNF428 KMT2C TRIR CTNNB1 COX4I1 PSMA2 ARID1B ATXN7L3B EML4 HNRNPF TMED9 IRF2BP2 MYL12A LARP7 PPP4R3A CAPNS1 TLE1 EZR PPP2R2A ZNF394 ELOB REX1BD CLIC1 RAB11B HNRNPA3 RAB11FIP1 NACA GUK1 PSAP ERGIC3 SIRT7 EDF1 SHISA5 NDUFV2 ETNK1 SLIRP VMP1 LYPLA1 FOS GLUL AKAP9 IQGAP2 RPS24 XRCC5 DNAJB1 HMGB2 HERPUD2 CCDC85B SURF4 AP2B1 TSPYL1 NDUFAF3 SERPINB6 SAT2 LCP1 N4BP2L2 NFKBID RPN2 CYTH1 CHORDC1 TRABD DCTN6 AKIRIN1 ACTR2 DGCR6L CEBPZ CHMP2A STRAP RBM5 TUBA1B COX6C LUC7L3 TMEM258 HINT1 TRA2B RALGAPA1 ASAH1 SELENOS PHPT1 UQCRFS1 PPIB LSP1 SCAND1 HAPSTR1 RPL28 ARHGAP45 SYF2 AMD1 G3BP2 TCF25 LDHB TMEM256 APEX1 RTRAF ATP5PO CYLD CAPZB SPSB3 RPL35A PSMD13 HBP1 GTF2I HIPK1 RAD23A ARHGAP15 PGLS FKBP8 SPON2 CCDC107 STT3B TAX1BP1 SEC11C RCSD1 PCMTD1 EPC1 PABPN1 COXFA4 SLC1A5 BCL2A1 C1orf56 RANBP2 PCNP RPS15 DNAJC15 RPL4 CNPY2 SF3B6 TWF2 JMJD1C ANXA5 RPS19 ZNF331 SMIM26 PSMD7 TMA7 RPS9 SFPQ ARPC1B LDHA GLS UBL5 YPEL1 EVL MICOS13 CALM2 SEM1 NCKAP1L SLC25A5 YWHAQ TRA2A TUFM PPP1R12A ICAM3 MTCH1 SMG1 NOP56 EIF3H UQCRC2 CSTB MORF4L1 PTPN22 NHP2 RTN4 CMTM3 AKIRIN2 DSTN POLR2B IL2RB GIMAP7 RPS23 DDX17 LSM4 DENND2D MPG TUBA4A GNAI3 TGFBR2 NFKBIZ LSM2 TIMP1 PIN1 SLC25A3 BAX LSM6 BAZ1A ZBTB20 LYAR NCOR1 RPL23 TES SNRPE CNOT1 SYNCRIP LY6E BBX TMIGD2 APLP2 ARPC5 CD2 NEDD8 DPP7 TALDO1 SH2D2A IFI16 MAP3K2 SAMD3 TMEM165 RPL39 HECA SKP1 ISG15 TERF1 LNPEP CLNS1A PNISR TAOK3 JTB RNF145 MDH1 STAG2 CDC37 GPBP1 CASP8 ATP6V0B MAPRE1 ATP5MC2 NDUFA12 PHF20 SMARCA2 NT5C PSMD8 OAZ1 AHSA1 TRAM1 RBM3 GAPDH RSRC2 CHD1 GPCPD1 HSPH1 EIF4A2 TKT ATP1A1 THRAP3 CTSD HNRNPH3 HSP90B1 ARPC2 CBX3 SRSF4 TAGAP NR1H2 GLRX NCK1 ARPC3 ATP2B1 RPS13 CAPZA1 RPL11 GZMK NSMCE1 NAMPT RBIS TNFAIP3 ZNF292 MRPL33 PPP1R2 RUNX3 RER1 CDK12 PRKAR1A PPM1G FKBP11 DNAJC1 FBL NFE2L2 YTHDC1 CHCHD2 SQSTM1 DUT TANK PSMB9 HADHA BUD31 H2AZ1 ANXA2 FLOT1 CD7 ARID5B UBAC2 TRMT112 GPR171 MT-ND4L EMC7 DEDD2 MYCBP2 CHURC1 SNRPA1 COMMD6 PAK2 SERP1 ARPC5L NFKB1 TSTD1 EIF1AX SELENOF RICTOR TXK RTF1 MT-ATP8 ATP1B3 CLEC2B UBE2L3 IFITM2 OGT USP34 CDK13 ZMYM2 PCSK7 TENT5C RPL18A PRKDC PER1 STX8 UGP2 RPL36AL ZC3H15 EIF3E RPSA CSNK1G2 H2AX IK CAPG NSD3 COX6A1 EEF1A1 TACC1 PRRC2B NR4A1 ANXA11 LRRFIP1 ARHGDIB CYBA RPL27A OXNAD1 NDUFS8 JUNB RHOA ST3GAL1 WDR82 MT-ND1 NFKBIA DOCK2 LAMTOR5 LMNA PFKFB3 S100A6 CST3 VPS51 ZC3H13 S100A11 TMSB10 ITGA4 PRELID1 CYCS SMARCA5 DAZAP2 FYN ARRDC3 PCBP1 RPS20 METAP2 TMED4 SLA2 HLA-A RBM39 SP100 CRIP1 EIF3I VPS29 PBXIP1 ABCF1 FAM107B VAPA GHITM PHB2 ARHGDIA KRR1 HSP90AA1 MED30 C12orf75 GNLY AGO2 AHNAK MIF CELF2 STUB1 IDS RAB2A MANF IKZF1 TBCC TIPARP ODC1 FCGR3A COX5B UQCRB PILRB KRTCAP2 NOP58 ELOC LYZ LTA4H CD81 FCER1G DDX24 TAGLN2 ETFA RNF213 EIF3J PA2G4 FUS VPS13C CIB1 SNRNP200 PPA1 HSPA1A NDUFB5 NUCKS1 WDR1 ATP5MC3 ARPP19 RBPJ CCDC88C ELF1 MXD4 TMX4 PIM1 KDM2A CDK2AP2 PHLDA1 MAGOH UBE2E3 NOL7 RALY FLNA RBBP4 OPTN SON CASP4 RPL34 DCTN3 PPCS TM2D3 CCL5 CDC42SE2 EOMES CREM RAP1GDS1 IKZF3 CD69 MYO1F ZFP36L2 RAB8B RPL26 RASA2 MED4 SPN BRD1 PITHD1 KDELR2 COX5A CNOT2 ATP5MJ ROMO1 FERMT3 CD3D GNAS NECAP2 PCF11 GLG1 ZRANB2 VASP CWC15 ZNF652 PPP1R18 NABP1 RPS3A YWHAB PAXX G3BP1 UTRN NUCB1 IPCEF1 GRN TMEM259 FIS1 EIF3A SSU72 SNRPB2 DEF6 PSTPIP1 PKN1 FUBP1 SEPTIN6 CD46 PDCD6IP MTPN KANSL1 MPC2 PDAP1 TLN1 ST13 SRSF9 SH3BGRL COX8A MGAT4A SCGB3A1 ILF2 KLRF1 SELENOK SPCS3 SET NPC2 DHRS7 SUMO1 RGS10 ATP5ME IFNGR1 LRPAP1 MED10 ATF6B ZMAT2 ATRAID ATP6AP2 CIRBP C1QB RHEB MYL6 ETFB FTL B4GALT1 MOB1A GBP2 RGS1 CSRNP1 PAFAH1B1 COQ10B BAZ2B SPCS1 TMEM14B HSD17B11 UQCRH RPL7 ANAPC11 IDH2 EID1 TUBB ATP5F1E SYAP1 POLR2A NME3 ISG20 SRI GNG2 EIF4A1 CD48 C1D MT-CO1 EIF3L ARF1 LGALS3 KHDRBS1 SPG7 SUGP2 EIF3M RPL27 OSBPL8 TBCB PRMT2 JOSD1 CEMIP2 MTF2 TERF2IP MAZ DYNLT1 TBC1D10C VDAC1 HLA-E SKIL RPL3 PTPN4 RPS6KA3 PPP1CA PTBP1 ABHD2 VPS36 CLTB USF2 GZMA CDC42 ZBTB38 NDUFAB1 MOB4 SNX6 MDH2 H2AJ YME1L1 ATP6V1E1 CMC1 KDM5A MRPS21 MAFF ERP44 HMGN3 ZNF207 HNRNPUL1 NUCLEOLIN PSMB1 NDUFB2 NOP10 SNRPD1 MAP3K8 TECR CAP1 PRR13 CDC42SE1 ADGRE5 AP2M1 DYNC1H1 MRPL54 ADAR EAPP RIPOR2 PMAIP1 CD96 KLF13 RPL7A RNASET2 ITGB2 ARPC4 CD247 RNF125 MKRN1 UBXN4 CCND2 RPL18 RNMT RPS17 CHMP4A EVI2B SCGB1A1 SUMO3 RESF1 UBXN1 EFHD2 RBM4 NDUFS6 PSIP1 ADRM1 UPF2 RAB9A TOMM22 ANKRD44 RABGAP1L MT-CYB MT-CO3 MICOS10 BTF3L4 ENY2 NAP1L1 DNAJC19 H3-3B LAPTM5 H3-3A RPL19 CUTA CCL3 NDUFS7 SUB1 DDIT4 UBE2S ANAPC5 SELENOH YY1 USP15 TXNL1 LSM14A DAD1 CANX HMGN1 MDM4 APOL6 RAP1A WBP11 PRDM2 PTGER4 BZW1 SNRPC TMOD3 CAPZA2 CD2BP2 S100A4 SFTPA2 ZBTB1 CCT7 BTF3 SSB RPS28 PDE4B SF3B5 RBL2 LTB HNRNPAB CEBPD DYNC1I2 EEF1B2 NONO KDM5B CHST11 CST7 SOCS1 CCL4 RPS19BP1 RTF2 ANXA6 HSPA8 HEXA ABCB1 SF3B2 THOC7 FDPS ACTR3 YWHAZ NDUFB3 NDUFA2 OGA RPL13A IAH1 RPL30 KPNA4 RBM6 TCEA1 CSNK2B CD160 PPDPF TMEM243 PAIP2 EEF1D LIMD2 C19orf53 CWC25 C1QA BIN2 STK17A LAMP1 KRAS ARL6IP1 KLRB1 HLA-DRB5 NCOR2 TLE4 GTF3C6 MT-ND3 HSPD1 DOK2 GADD45GIP1 TMEM219 GPATCH8 UBE2D3 GOLGA4 HECTD1 RPL13 PSMC1 NSA2 BANF1 TAF1D SYNE2 PYURF ID2 PPP1R7 CD37 REEP5 PRDX1 GRAMD1A IFNG EIF3K XRN2 ZFP36 RPL10 FRG1 CFL1 TUT4 RAC1 EMP3 DDX46 THUMPD1 TM9SF3 ERN1 HELZ DGUOK GON4L CHMP1B RBM8A SLC38A1 JAK1 TMEM167A PPP4C ANP32A TCP1 P4HB NKG7 EIF4A3 HMGN4 RGCC MRPL51 NPM1 APH1A DDIT3 MYDGF MARCHF6 RPL15 SERBP1 CALM1 TSNAX C11orf58 M6PR ATP5F1C CHIC2 NBDY RPL8 MIER1 ATP6V1F SMC3 PSMB7 NUDC EIF4G2 SNX3 NCOA1 TCF7 RHOF LAPTM4A CREBRF VAMP5 HSPA9 PSMC6 RBMS1 ATP5IF1 GABARAPL2 MCTP2 DGKZ VAMP2 RPS16 NDFIP1 PTGDR ATP5PD SLC3A2 PET100 FTH1 TBCA ATM JUND ODF2L ZNF655 RAB5IF PPP1R10 IL10RA FAM133B FAU WAC ATP5F1D RPS26 CD99 EIF6 SAP18 PSMA7 DDOST SDHD DUSP2 SPRY1 CORO1A SH2D1A BTG1 OCIAD2 SF3B1 YWHAE KPNB1 PTPN1 HSP90AB1 RANBP1 MACF1 RBX1 CITED2 CBLB RABAC1 FNIP1 GNB1 MACROH2A1 MLLT6 SNRPD3 RPL23A TBL1XR1 PYHIN1 GZMB RC3H1 RPA2 FCMR METTL9 CYBC1 KLRC2 SMAP2 GPR183 GABARAPL1 ZNHIT1 MBNL1 SOD1 MMP24OS BDP1 ATRX TLE5 SRSF10 PARK7 TMC8 NDUFS5 MYH9 CDV3 VCP RNF115 CCND3 RAB5C H4C3 PTP4A2 CCNI DHRS3 PNN YWHAH PLIN2 BCL7C DBI CARD19 GADD45B KLF2 AP3S1 CCNL1 COPS9 FBXO7 DHX36 RBMX DNAJA1 HERPUD1 STING1 SREK1 CRBN CD74 SRSF6 PSMB6 PPP1R35 PTPN2 CDKN2D TUBA1A GBP5 SLC75A1 CALM3 DNAJB6 NEMF HSPE1 JMJD6 PSMB3 HLA-C NUCB2 ANXA1 SERF2 TMEM160 ACAP1 SRSF5 CHD9 CRELD2 TSPYL2 CAMLG ABHD17A CHST12 RNPS1 PREX1 SRPRA CTSA HCLS1 LAT2 TIGIT PSMA3 SRSF7 KMT2E IFI27L2 DNTTIP2 SAT1 ZFAND6 SSBP1 SEC11A PHB1 IGFBP7 RPL38 PDLIM2 RPLP0 RGS2 MRPL14 SNRNP70 RPS25 TSC22D3 SNRPN SVIP PHF3 MRPS6 TNRC6B DRAP1 COX6B1 RNF19A ZC3HAV1 JPT1 FNBP1 PFDN2 BCL2 BRAF TOB1 VDAC2 THOC2 TMED2 ARL6IP4 NIBAN1 PPP1R15A EIF1B PSMA1 ERH SSR4 CD164 LGALS1 UFM1 MDFIC SDF4 ARF5 SERINC3 ANXA7 SLTM RPL12 PTPRC PAPOLA APOBEC3C CCT6A SBDS WAS WDR33 DNAJA2 ARL4C SF1 SATB1 BIRC6 RBM26 REL PRKCH TXN RASGEF1B MARCHF7 TDG MBP RPL36A KDM6B RPL21 TNFRSF1B HLA-F ITSN2 CARHSP1 SMAD7 NCOA7 ENO1 NDUFA1 SPTAN1 CCL4L2 ZEB2 SEMA4D TPI1 PSMA4 CD44 RPL35 WIPF1 RPLP2 ARF4 IRF3 HLA-DRA SLC16A3 SH3KBP1 DNMT1 SRP19 C6orf62 GNB2 PRPF38B FYB1 RPL9 ACTG1 IER2 BSG SEC14L1 NRDC IL16 WTAP IL32 OCIAD1 GNPTAB PSME2 SP110 NHERF1 NDUFA6 RPS4X VSIR CHD2 MYADM ATG12 XBP1 SRP9 PDCD4 ENSA PABPC1 GNG5 DNAJB14 ANKRD12 GGA1 RPS10 RAN CPNE1 BEX4 LSM8 CCDC69 COX20 ATP5MC1 DDX18 NCF1 ATF7IP ZFAND5 PSMC3 GYPC FOSB BCLAF1 POLR1D RPS3 RAB8A TMEM123 SRSF11 ARID5A ITM2C RIN3 RAC2 DUSP10 TXNIP WASF2 SEPTIN1 SDCBP WSB1 DUSP1 PCBP2 PSMB4 MCRIP1 HNRNPA0 PTPN6 BCAP31 RSL1D1 SEC61G RASAL3 C16orf54 SUMO2 NDUFA13 KIF5B PRDX6 ERP29 OST4 GMFG ANP32B RPL41 EIF2S2 PSMD4 HNRNPM EIF4H CRTAM CGGBP1 TGFB1 SSNA1 GTF2A2 CIRSR PARP14 ASH1L ROCK1 SPCS2 ETS1 MORF4L2 PTPN12 CCT2 UBE2B DDX27 SSR3 ARHGAP9 LSM7 EMD LMO4 ITM2A AIP USP16 TMSB4X CASP3 DYNLRB1 RPL14 DNAJB9 PIK3R1 DERL1 LITAF TSPO KAT6B PUF60 SNX17 GSN CCT8 RAB21 DCK XRCC6 ITK RPS15A CDC40 H1-10 NAA38 CFLAR CLK1 INPP5D GPX4 COPE RPL17 RHOH
Column: can-23-0128_supplementary_table_s4_suppst4.xlsx-Sheet1-primerid
Caption: DEGs between subsolid nodule and nLung C20 NKT cells  Click here for additional data file

Paper: PMC10544016
